Gene lists read by software from the paper's tables and supplementary files (Rummagene). Names were converted to human gene symbols, whatever the organism studied; row order is not kept.

Genes (5): C2, C3, C4A, C5, C6
Column: 41598_2022_Article_9292.nxml--Haplotype
Caption: 70 accessions of R. crispus, R. obtusifolius, R. japonicus and the putative hybrids (Table **2**)  Variable nucleotide sites in five cpDNA regions of Rumex crispus, R. obtusifolius, R. japonicus and putative hybridsmatK0544C1C2C3C4C5C6

Paper: PMC8971494
